Paper: PMC8756508
Source: Rummagene, which extracts columns of genes from supplementary tables. Genes are given as human symbols even where the study used another organism, and not in the table's order.

Column: main.nxml--Nearest_gene
Caption: were paternal-specific and 8 were maternal-specific associations, among which 4 also had differential associations (**Table 1**)  PoO specificity among the additive associations identified within imprinted regionsC7orf72intronic intronicIntronicSLC22A2intronicKLF140.481CDKN1CDLK1GNAS
Genes (6): DLK1 SLC22A2 KLF14 SPMIP7 GNAS CDKN1C

Column: mmc2.xlsx-Table_S1-Unnamed_3
Caption: 137,304 variants within a ±500 kb window from 69 known or suggested imprinted genes2,20 (**Table S1**)  Document S2. Tables S1–S6
Genes (16): DLGAP2 LRRTM1 CALCR PRIM2 SDHD TP73 DIRAS3 ZNF597 L3MBTL1 GRB10 DLX5 KCNK9 CTNNA3 NAP1L5 NNAT HTR2A

Column: mmc2.xlsx-Table_S3-Table_S3_Paternal-specific_associations_identified_across_154_quantitative_traits_in_DiscovEHR_study_P_5E-8_and_their_associations_in_UK_Biobank_study
Caption: 137,304 variants within a ±500 kb window from 69 known or suggested imprinted genes2,20 (**Table S1**)  Document S2. Tables S1–S6
Genes (303): SMIM30 CEMIP PRR16 TMEM230 GPR39 GAS1 LINGO2 AFAP1L2 KLF12 MREG MBP CDCA7L CTNNA3 MVB12B BAIAP2L1 RFC3 SULF2 EPB41L4A ALPL TOR1B ZNF98 GSDMC COL21A1 ANK1 PRMT6 NIPBL TSPAN13 AGAP1 FAT4 MYO1F CNTNAP5 SDC2 PITPNM3 ZNF555 LMO4 NPHP4 PEX2 HRH4 GON4L VWF FOXF1 CHD9 COL25A1 RIMS1 CDH9 ZCWPW1 MTHFS GBA3 BRD8 APBB1IP LOXHD1 VWA8 FNIP2 ABCG2 PCDH15 CAMK1D NDRG3 TRIQK RAPGEF4 WFDC10B TBC1D4 MEIS1 DAAM1 XRCC2 FANCL ARHGAP25 APBA2 TBC1D1 MIER3 VAV3 KCTD16 LRRC8D PHLDA1 UQCRFS1 CSMD1 LRIG3 PIGU LBX1 OSBP2 MTARC2 THSD4 SYNGR1 MIPOL1 DGKB GRIA1 TRPM8 RAP1GAP2 NCAM2 PDE4D ATXN7L3B ADAMTSL3 H3C8 BTBD3 CALCB LINGO1 CPEB2 OPRM1 MICAL2 OGFRL1 STMND1 ATP11A SH2D4B RAB3C GPC6 C1D RBL2 PCDH17 HLA-A FLRT2 CCDC85A AKAIN1 NLRP1 POM121C FGGY HS3ST4 NSG1 COL3A1 ESPNL CRCT1 WNT3 PPARGC1A FCGR2A NSG2 RBMS3 ZFP64 PIK3C2G STK32C SMPDL3A CDK8 CEP192 CCKBR RNF144A RFTN1 MCHR2 NMBR ANK3 MCF2L2 TMEM132D SGCZ EFNA5 TMPRSS9 PLG ARRDC4 ERBB4 NRIP1 FOXK1 MORF4L1 PDE1C ARHGAP24 ABL1 KLF15 PKHD1 INSR KCNA4 THRB EFCAB11 RAP1GAP TMEM167A NCOR2 GFI1B SOCS6 OR4A47 FAM43B TBX4 TOM1L1 PITX2 DZIP1 DAPK1 PCDH9 CHRNB3 HPSE2 SLC6A15 KCNG3 DGKG FAM3C KLHL1 CEP170 BTN2A1 CIBAR2 MRPL28 PLCB1 CHN1 SLC7A11 TYRP1 COL22A1 TMEM161B DEPTOR RO60 GRIK5 BHLHE40 IBTK ANKRD50 CDH7 SLC38A4 EPHX2 ALOX15 MAST4 XKR6 ZSCAN5B MUSK NDUFA10 H1-10 MTF2 CSMD3 PDZRN4 CCDC179 MRPL39 CADM1 FAM135B ATP8B1 CNTNAP2 CFH NGF NALF1 EXD3 PPP1R3B FIGN FZD6 NRXN3 NFAT5 ADD1 SHANK2 C11orf87 GSC KCNK9 RELN PCDH20 RYR3 C1orf21 NHSL1 CKAP5 CPQ HS3ST3A1 SAMD5 PNPLA8 MECOM GATA3 CBLN4 ST14 SELENOO SASH1 STON1-GTF2A1L WDR37 NCK2 GALNT18 SLC37A2 KCNB2 DLL1 PROK2 CTNNA2 PTPRS MBD2 SPOCK1 TEP1 CCSER1 CARD6 NOVA1 ANK2 AGTR1 ANKS3 RPL38 GPR107 SNX29 DAD1 CLEC19A CHRM3 GHITM CATSPERD NOX3 ACSL1 COBL LRRC20 MED13 FSTL5 OR8B12 MARCHF1 UBE2E2 GBE1 SSUH2 LNPK KLF6 MGAT4C TGM6 TMEM135 UNC13B SNTG1 RAD51B RRM2 JRKL CD2 IFNB1 SCN2A TSHZ2 RBFOX3 SLC47A1 TRHDE PRICKLE2 FAM180A CREB5 SLITRK5 RIMKLB KCNK3 KCNT2

Column: mmc2.xlsx-Table_S4-Table_S4_Maternal-specific_associations_identified_across_154_quantitative_traits_in_DiscovEHR_study_P_5E-8_and_their_associations_in_UK_Biobank_study
Caption: 137,304 variants within a ±500 kb window from 69 known or suggested imprinted genes2,20 (**Table S1**)  Document S2. Tables S1–S6
Genes (305): PDX1 TRIB1 CRIM1 EPHA8 SUCLG1 EPG5 BRCA2 KLF12 PCDH7 PAQR5 MSR1 FOXL2 GAS7 HYDIN GNPDA2 TMEM184B FRS2 RAET1L KCNA4 TCF7L2 CSNK1G3 ARV1 PITPNM3 COL22A1 MEP1B UNC13B GRM5 EFNB2 SDCCAG8 PLXND1 TTC28 RSPO4 MAP4K4 GRB14 CREB3L2 BPNT2 SEMA4D FN1 SYNDIG1 B3GAT2 MLF1 LHX3 PIEZO2 FOXP2 RASSF10 SDHAF4 SLC44A3 FAM181B CA8 ZNF205 OLIG3 CDH23 CHRM3 SEC23IP SLITRK5 FMNL1 KCNK10 CCDC91 SELENOP PPARGC1A PRKG1 KCNC2 NFIC ASTN2 COL1A2 RBFOX1 ANKH LRRC30 ABCC4 SSBP2 MYT1L FAM107B ANTXR2 PAPOLA ADCY2 SETDB2 ENKUR TENM3 TBL1XR1 VAC14 KREMEN1 PMEPA1 MYO1D GABRB1 SLC30A5 TMEM132E PPP2R2D ADAMTS19 SLC25A37 ENC1 RCN1 SERPINB12 BCL2L14 FOXA2 CDH19 BMPER GLT1D1 ADRB2 PHF21B FYB1 RALGPS2 CTNNA2 AEBP2 TAFA2 MAP3K7 MICA SLC22A2 TBCK DEAF1 IPO5 LSAMP EPHA10 SOX9 CDYL NKX2-3 GRM7 CSMD1 ATP2C2 GNAS PIK3R6 CCDC60 MKI67 BACE2 ING5 C1D STXBP2 EYA4 RIMS2 TNFRSF9 S1PR3 GSK3B FRK BAG3 ZNF507 FAM194C FOXF1 FANCL GAN TMEM132C NELL2 TUSC1 KIT ATXN1 PACRG IPO11 QKI HLA-DRA TPRX1 CHID1 LIG1 VAV2 CTNND2 PRDM5 CELF2 ZP1 GPR160 CFAP418 ATP10B SKA1 ATP5MC1 SH3GL3 SYT10 DLK1 ZNF385D CXCL13 NALF1 ARHGAP42 PTPRS UQCRFS1 ZNF610 PTH2R CRIPTO GCNT2 USP47 PARD3B SLC1A7 EEA1 EPHB1 DLEU7 RBM24 UNC80 PRDM14 GATA3 SLC10A2 KLHDC7A BTBD3 RRP15 ODAD2 RNF150 ATP2B1 CDH5 NPBWR1 TAP2 HAND1 DMRTA1 TTC27 SLC25A39 CUX1 PCDH18 C14orf132 GNG7 TENM2 NSMCE4A PTPRG ETV6 SLC45A4 GALNT17 PCDH9 SPAG16 ADGRL2 SMIM31 DIAPH3 ZSCAN18 CNTNAP4 HERPUD2 CBLN4 CADPS MAX OSBPL1A SORCS1 SERPINA6 MADD TAGAP BICD1 PTER ANGEL1 FBLN1 ARSG RNF32 AIF1 NTM TLE4 NUF2 FAM181A C10orf90 KLF14 CDH18 GCKR ATP8A2 ATXN7 DAPK1 TIAM2 LDB2 AHR SRGAP3 EPHA6 NDUFA10 CBX7 CYLC2 MBP NGF PHF2 SPOCK3 AGAP1 NRIP1 ENDOV COL24A1 ARRDC4 PTPRD SLC4A2 ADGRL4 LINGO2 PTPRT RASA1 AKIRIN1 PPP1R3A GCSH C3 GABRA2 CNGA3 IRF8 ZNF554 XPNPEP1 PCDH15 PLCB1 FLRT2 EPB41L4B NBN SLC7A11 MGST2 IKZF3 CPSF6 KCNA5 ALG10 CXXC4 FUCA2 TYRP1 ANXA1 USP40 BRI3BP GALNT8 C6orf118 TBC1D8 KCNH8 ADGRL3 ABTB2 OR14A16 C1orf105 EPS8 SYPL1 DAOA IGFBP7 CNOT10 PPP6R2 NLRP1

Column: mmc2.xlsx-Table_S5-Table_S5_Differential_associations_identified_across_154_quantitative_traits_in_DiscovEHR_study_P_5E-8_and_their_associations_in_UK_Biobank_study
Caption: 137,304 variants within a ±500 kb window from 69 known or suggested imprinted genes2,20 (**Table S1**)  Document S2. Tables S1–S6
Genes (45): FN1 SLCO5A1 CTSC LAMA4 KCNJ2 ZNF79 SP4 SFMBT2 TSPAN11 ST8SIA5 CDC73 ADARB1 GNG7 TOP6BL DPP10 ACO1 DLK1 SPOCK1 LRRC63 TBC1D32 PITX2 LIPI FAM149A USH2A CLINT1 JAG1 HTR1A MAP2K6 FLRT2 MED13L SGCD MTRF1 WIPF1 TMEM114 GPC5 MINAR1 ATP10A SASH1 ADAD2 PRKCH TRPS1 NLGN1 PPP1R3A VTI1A PAPPA2

Column: mmc2.xlsx-Table_S6-Table_S6_Differential_associations_identified_across_619_binary_traits_in_DiscovEHR_study_P_5E-8_and_their_associations_in_UK_Biobank_study
Caption: 137,304 variants within a ±500 kb window from 69 known or suggested imprinted genes2,20 (**Table S1**)  Document S2. Tables S1–S6
Genes (26): POU2AF1 SORCS1 SUGCT PAQR9 SLC4A4 AFG2A RNF135 ZNF703 KRTAP11-1 KRTAP5-6 VWC2 CREB3L2 NCAM2 PRDM5 KLHL1 NT5C3A ERN2 ELP4 PFKFB3 SFMBT2 ADGRL2 PPP1R14C RBM23 DSEL E2F7 GPATCH8
